Paper: PMC9233693
Source: Rummagene, which extracts columns of genes from supplementary tables. Genes are given as human symbols even where the study used another organism, and not in the table's order.

Column: 42003_2022_3591_MOESM4_ESM.xlsx-c_Hallmark-Unnamed_1
Caption: differentially expressed in LT-HSC (73 up- and 28 downregulated, Fig. 5b and Supplementary Data **2a**)  Supplementary Data 2
Genes (87): ACOX1 AQP1 ARF6 ARMC1 ATF3 ATG7 BIRC3 C1QB CALR CCL22 CD151 CD247 CD68 CDKN1A CEBPA CLC CTNNB1 CTSD DNAJB6 DUSP6 ELL2 ELOVL6 EPOR ERG FGFR1 FYN GNAI3 GPR65 H1-2 HDAC5 HIF1A IL13 IL17RA IRF2 ISG15 ITGA5 ITGAM ITGB1 JUN KLF10 LAPTM5 LTB4R MAP2K2 MAP2K3 MAP2K4 MARCKSL1 MCM5 MIF NCOR1 NDUFA7 NGF NOS2 NR2F6 NR4A2 PDE4A PDZK1IP1 PFDN6 PGGT1B POLR1F PPIB PRDX3 PRKCI PSMB9 RGS1 S100A10 S100A11 SFRP4 SKI SLC16A6 SMAD2 SMS SOD1 SQSTM1 STAT6 TAP1 TERF2IP TLR9 TNFAIP3 TNFAIP8 TNFRSF12A TOP2A TRAF1 TRAF2 TRAF6 VASP VAV1 ZNF148

Column: 42003_2022_3591_MOESM4_ESM.xlsx-d_Pathways-Unnamed_1
Caption: differentially expressed in LT-HSC (73 up- and 28 downregulated, Fig. 5b and Supplementary Data **2a**)  Supplementary Data 2
Genes (91): ACOX1 AQP1 ARF6 ARG1 ARMC1 ATF3 ATG7 ATXN1 BIRC3 C1QB CALR CCL22 CD151 CD247 CD68 CDKN1A CEBPA CLC CTNNB1 CTSD DNAJB6 DUSP6 ELL2 ELOVL6 EPOR ERG FGFR1 FYN GNAI3 GPR65 H1-2 HDAC5 HIF1A HLA-A HLA-E IL13 IL17RA IRF2 ISG15 ITGA5 ITGAM ITGB1 JUN KLF10 LAPTM5 LTB4R MAP2K2 MAP2K3 MAP2K4 MARCKSL1 MCM5 MIF NCOR1 NDUFA7 NGF NOS2 NR2F6 NR4A2 PDE4A PDZK1IP1 PFDN6 PGGT1B POLR1F PRDX3 PRKCI PSMB9 RGS1 S100A10 S100A11 SFRP4 SKI SLC16A6 SMAD2 SMS SOD1 SOD2 SQSTM1 STAT6 TAP1 TERF2IP TLR9 TNFAIP3 TNFAIP8 TNFRSF12A TOP2A TRAF1 TRAF2 TRAF6 VASP VAV1 ZNF148

Column: 42003_2022_3591_MOESM4_ESM.xlsx-h_Hallmark_down-Unnamed_1
Caption: differentially expressed in LT-HSC (73 up- and 28 downregulated, Fig. 5b and Supplementary Data **2a**)  Supplementary Data 2
Genes (26): C1QB CCL22 CD247 CD68 CEBPA CLC ELOVL6 EPOR GPR65 H1-2 IL13 ISG15 ITGAM LTB4R MARCKSL1 MCM5 MIF NGF NOS2 NR2F6 NR4A2 PSMB9 SFRP4 SMS TLR9 TXN
